Paper: PMC6180637
Source: Rummagene, which extracts columns of genes from supplementary tables. Genes are given as human symbols even where the study used another organism, and not in the table's order.

Column: 12935_2018_652_MOESM14_ESM.xlsx-cell_cycle_control-geneB
Caption: were related to the metastasis, pathologic tumour stage, and tumour pathologic PT (Additional file **14**)  Additional file 14: Table S10. LncRNAs and pseudogenes related to the metastasis, pathologic tumour stage, and tumour pathologic PT
Genes (28): CCNA1, CCNB1, CCND2, CDC25A, CDK1, CDK2, CDK4, CDK6, CDKN1A, CDKN2A, CDKN2B, E2F1, E2F2, E2F3, E2F4, E2F6, E2F7, JAK1, JAK2, RB1, RBL1, RBL2, SRC, STAT1, STAT2, STAT3, STAT5A, STAT5B

Column: 12935_2018_652_MOESM14_ESM.xlsx-P53_signaling-geneB
Genes (5): CDKN2A, CDKN2B, MDM2, MDM4, TP53

Column: 12935_2018_652_MOESM14_ESM.xlsx-dna_damage_response-geneB
Genes (12): ATM, ATR, BRCA1, BRCA2, CHEK1, CHEK2, FANCF, MDC1, MLH1, MSH2, PARP1, RAD51

Column: 12935_2018_652_MOESM14_ESM.xlsx-growth_and_proferation_signal-geneB
Genes (7): AURKA, CSF1, CSF1R, DLEC1, DPH1, FGF1, PLAGL1

Column: 12935_2018_652_MOESM14_ESM.xlsx-survival_cell_death_reg_signal-geneB
Genes (17): APAF1, ARL11, BAD, BCL2L1, CASP10, CASP3, CASP6, CASP7, CASP8, FAS, GSK3B, NFKB1, NFKB2, TGFB1, TGFBR1, TGFBR2, WWOX

Column: 12935_2018_652_MOESM14_ESM.xlsx-RTK_signaling_family-geneB
Genes (8): EGFR, ERBB3, FGF1, PDGFA, PDGFRA, PDGFRB, VEGFA, VEGFB

Column: 12935_2018_652_MOESM14_ESM.xlsx-PI3K_AKT_mTOR-geneB
Genes (13): AKT1, AKT1S1, AKT2, MLST8, MTOR, PIK3CA, PIK3R2, PTEN, RHEB, RICTOR, RPTOR, TSC1, TSC2

Column: 12935_2018_652_MOESM14_ESM.xlsx-Ras_Raf_Mek_ERK-geneB
Genes (21): BRAF, DAB2, HRAS, MAP2K1, MAP2K2, MAP2K3, MAP2K4, MAP2K5, MAP3K1, MAP3K3, MAP3K4, MAP3K5, MAPK1, MAPK12, MAPK14, MAPK3, MAPK7, MAPK8, MAPK9, RAF1, RASSF1

Column: 12935_2018_652_MOESM14_ESM.xlsx-angiogenesis-geneB
Genes (5): CXCL8, CXCR1, CXCR2, VEGFA, VEGFB

Column: 12935_2018_652_MOESM14_ESM.xlsx-invasion-geneB
Genes (19): ITGAV, ITGB3, MMP1, MMP10, MMP14, MMP15, MMP16, MMP17, MMP19, MMP21, MMP24, MMP25, MMP27, MMP3, MMP7, MMP9, PTK2, SPARC, WFDC2
